Paper: PMC6930632
Gene lists read by software from the paper's tables and supplementary files (Rummagene). Names were converted to human gene symbols, whatever the organism studied; row order is not kept.

Column: molecules-24-04269.nxml--Abbreviation
Caption: calculate the most suitable housekeeping genes (TUBB and PPIA) for relative expression ratio calculation. **Table 1**  Primer sequences for quantitative real-time (QRT)-PCR analysisTUBBPPIAHMOX1VEGFGLUT1
Genes (5): HMOX1 PPIA SLC2A1 TUBB VEGFA
